Paper: PMC9547254
Gene lists read by software from the paper's tables and supplementary files (Rummagene). Names were converted to human gene symbols, whatever the organism studied; row order is not kept.

Column: JCTH-10-0891.nxml--Gene
Caption: Inc., Foster City, CA, USA. The real-time qPCR primer sequences used are provided in **Table 1**  Primer sequences of the heal.immune gene setFCER1GPLATITGA5CCNB1CD86CD40β-actin
Genes (6): CCNB1 CD40 CD86 FCER1G ITGA5 PLAT
